Paper: PMC5373641
Gene lists read by software from the paper's tables and supplementary files (Rummagene). Names were converted to human gene symbols, whatever the organism studied; row order is not kept.

Column: pgen.1006679.s009.xls-family_19_final_exome_variants-Gene_Symbol
Caption: of all variants identified are presented in S2 Methods Table, S3 Methods Table and **S4 Methods Table**  Final list of genes containing variants identified at the end of the pipeline for family 19 exomes.(XLS)  Click here for additional data file
Genes (6): COLEC10, EPPK1, EPS15, MACF1, MAP3K4, ZFPM1
